Paper: PMC10863267 (part 3 of 4)
Gene lists read by software from the paper's tables and supplementary files (Rummagene). Names were converted to human gene symbols, whatever the organism studied; row order is not kept.

Column: 12864_2024_10083_MOESM1_ESM.pdf-349-AP5M1
Genes (28): SLC29A1 BTBD10 SEC61G FOXK1 COQ4 IAH1 RNF185 HOMER2 SUPT4H1 MORC3 VAMP7 SPRED1 HMOX2 KLHDC8A GPD1L RFX4 VPS26C GNG12 EFCC1 EEF1E1 DHRS4 PRELID3B SIAH1 GJC1 LRRC8C PIK3C3 PALS1 TIMM22

Column: 12864_2024_10083_MOESM1_ESM.pdf-350-LIN54
Genes (30): SRFBP1 PLBD2 MTBP PCK2 ORC1 SBF2 L3MBTL3 DLL1 FAM76A ATAD5 VPS41 UST MEGF9 ERCC6 EXD2 ARHGEF10 ERAL1 OSBPL1A TMEM9B SLC35D1 MGST1 GTF3C4 ST6GALNAC3 CCDC61 EIF2B1 ATG101 PGS1 PPM1D GTF2E2 PFDN4

Column: 12864_2024_10083_MOESM1_ESM.pdf-351-SNF8
Genes (29): PANX2 CSRNP2 DAGLA POLR1B DTD1 PSKH1 MRPS6 PAX7 GALNT18 GTF2H1 AGPAT4 DDX31 TRNAU1AP SLC4A8 NEK2 LRIF1 ING4 SMIM14 PPP6C DNAAF10 IPMK ARHGAP39 PLEKHA7 ADAMTSL2 CNOT10 SEMA6D GPX3 KBTBD11 MLLT3

Column: 12864_2024_10083_MOESM1_ESM.pdf-352-RBP5
Genes (29): NOAZFP NALF2 IFT80 HMCES LRRFIP1 HS2ST1 SPTBN2 PEX16 SEC61A2 SLC25A15 CAMK2D SP4 BTBD6 RAB41 MRPL40 ARHGAP12 CDC123 SLC38A2 TMEM254 NUMB ETV1 NCAPG2 COX8A MRPL46 ROBO2 ANKLE1 ASPG NRF1 SCFD1

Column: 12864_2024_10083_MOESM1_ESM.pdf-353-TMUB1
Genes (27): PPM1K TPRA1 TMEM185A JAKMIP2 ZGPAT PYCR3 MSANTD4 CHCHD6 TEAD4 MED10 C1D SDAD1 SLC7A1 CWC27 ZFYVE1 ORAI2 ZBTB37 AURKAIP1 FAM107B TANGO6 UBTD2 ACTA1 PAX2 DHX34 FAM199X GALNT11 RHOJ

Column: 12864_2024_10083_MOESM1_ESM.pdf-354-HERC3
Genes (29): ADIPOR2 XPC RNF25 TNNI1 ANXA4 ABHD18 CDK5 TOGARAM1 CRIPT ABHD13 BICC1 URB2 HJURP PHPT1 GZF1 MRPS35 ALAS1 DPH1 STON2 ARAP3 CHPF EMG1 NDUFAB1 PAK4 CASD1 CASKIN2 NTAN1 RNF34 SMARCAL1

Column: 12864_2024_10083_MOESM1_ESM.pdf-355-ATP9A
Genes (30): KIFBP MTSS1 SCO1 COG7 RAD54L FOXO3 DHCR7 BTBD2 GEMIN2 USP31 UBE2M MOXD1 MFSD2A FBXW2 NCBP3 RWDD1 FLI1 MED20 SHOC2 CEP192 LZTR1 HES1 BACE2 GOLGA3 PBDC1 ARMC9 SLC6A8 NT5C3A HOXA6 PCYT2

Column: 12864_2024_10083_MOESM1_ESM.pdf-356-VPS13B
Genes (29): POLR2D CETN2 CNPPD1 ARHGAP26 GCDH TMEM50A PCDH19 IRX3 ZBTB47 TSLIG1 RIOK2 SNX13 MAML3 NDUFS4 HDX SFT2D2 SCG3 GALNT10 MYLK CRCP CMTM4 FAM13B PPP1R12C GOSR1 DCDC2 ADIPOR1 TRIAP1 NHP2 MLLT11

Column: 12864_2024_10083_MOESM1_ESM.pdf-357-FAM96B
Genes (28): BCCIP TXNIP CIAO1 HHIP PODXL2 SH3BP5 ZXDC NHS ZNF827 CPT2 PDCD10 UBL3 FAM43A DCLRE1A TMEM43 ANK2 TRANK1 TTBK1 DNAJB2 MRPS22 ECHS1 C2CD2L SPTLC1 TRIP13 GIPC1 MRPS25 WDR59 FAM53A

Column: 12864_2024_10083_MOESM1_ESM.pdf-358-MLH3
Genes (29): TBC1D16 THG1L LMO7 SMCR8 SCAI SMPD4 CLMN CSRNP1 MKNK2 CRYM ITPK1 KCMF1 AGA LARGE2 PCCB RPE RPAP3 DTL MAGI3 RELCH CCDC30 MTMR6 PACSIN2 ABTB1 PEX14 DCUN1D1 ATP6AP1 SLAIN2 RRP15

Column: 12864_2024_10083_MOESM1_ESM.pdf-359-NCOA1
Genes (31): ARFGEF2 SOWAHC DUSP7 IRAK2 TERF2IP MTCL1 UBLCP1 INTS9 KIAA1143 NDUFB3 PPM1E MAST4 TMEM161A NCDN ACY1 ELK4 ZFPM1 RSU1 STMP1 NOA1 VMA21 ERI1 COIL SOX5 DNAJC1 RYBP ARHGAP23 SLC43A2 RB1CC1 RRM2B NBEAL2

Column: 12864_2024_10083_MOESM1_ESM.pdf-360-EPCAM
Genes (27): ZC3H3 ANKRA2 RAD18 BRD10 NHLH1 POLR2F CTDP1 CEP85 LMBR1 BUD13 DSG2 USP28 SLBP PDZRN3 AGPAT5 ACSS2 MKRN2 MIPOL1 MIDEAS XKR6 VIPAS39 PATL1 ZBTB26 NTN3 SOX4 GATD1 PRKAG1

Column: 12864_2024_10083_MOESM1_ESM.pdf-361-LYSMD4
Genes (30): PIM3 STX18 MGAT2 PLEKHH2 POLR3E CLCC1 PHGDH TIE1 TIAL1 SNX3 GOLGA4 STX6 TUT7 TOE1 ECI1 JAG2 PPHLN1 MGST3 TYW1 MYO1C SH3BGRL3 TENM2 SOX9 GLB1L2 FRMD6 COP1 GET1 PEX6 CEP78 LGR5

Column: 12864_2024_10083_MOESM1_ESM.pdf-362-SIX1
Genes (27): ACSL4 TRPC1 GPC3 CHMP3 PTPN21 ELN ENTPD5 ACAP2 CRELD2 ELOA TMEM127 SAT1 SPCS3 CDC16 ZRSR2 ASTN1 LSAMP LIMK2 HYPK MOCS1 SMIM7 LARS2 CHST2 TRIM2 THAP9 ANAPC5 ZC2HC1A

Column: 12864_2024_10083_MOESM1_ESM.pdf-363-KCTD9
Genes (30): PGAP6 LLGL2 LIPA FAM135A OBI1 HEATR5B WARS1 MCC FOXN2 ARID4A ITPR3 FBXW7 RAP2C PSD3 SCNM1 SLC25A17 AKNA SYNE1 APPL1 FANCI SNAI2 TRMT61A CDH6 BCAP29 CEP152 HDAC9 FRRS1L SYF2 TCTN2 FHL3

Column: 12864_2024_10083_MOESM1_ESM.pdf-364-MIER2
Genes (29): INSIG2 SFRP2 SLC8A3 DNAJB12 BLOC1S4 PECAM1 PFDN1 CENPK WASF1 ABCB7 TXNDC16 TNKS2 TADA3 WNT5A KRIT1 RHOBTB2 PTPN23 UQCC1 RELT TMEM258 VPS37C ORC6 TMEM198 CDC7 NCAN UAP1 ARHGEF18 ATE1 MRPS30

Column: 12864_2024_10083_MOESM1_ESM.pdf-365-SLC25A28
Genes (30): ATP6V1D NRK ADO PRICKLE1 ERN1 ACADSB RFX3 NDUFA5 HYAL2 GRIPAP1 BCAS2 SOD2 TCF7L1 CYP20A1 PEF1 TAF12 WFDC1 SLC7A6OS MRPL15 SPCS2 GPN2 MED31 SLC25A12 KALRN DCK GSDME GLUD1 GAK BECN1 GNAO1

Column: 12864_2024_10083_MOESM1_ESM.pdf-366-SDF2L1
Genes (27): FOXK2 LRRC40 UNK LZTS2 NEMP2 PLCH1 AKR1D1 MRPL4 MAN1B1 GBE1 RBM45 DYRK3 ZNF395 SLF1 CDC42SE2 SPOPL HDDC2 GPAM SLC11A2 BTG2 PRMT9 C1QTNF3 TMTC3 APELA NBEA SQLE NKIRAS2

Column: 12864_2024_10083_MOESM1_ESM.pdf-367-COMMD10
Genes (31): SEC24B BRPF1 PI4K2B ARRDC3 NUDCD2 TSHZ2 GRB10 CTU2 TOLLIP NCSTN DSN1 CCNH MADD LSM3 SMIM19 ARL8A L3MBTL2 MVK BRMS1L MAPKBP1 ATP11A ZNF622 TBC1D22A SLC37A3 ABCA5 ASB9 SELENOS PKD2 CASP2 MAD2L1BP BNC1

Column: 12864_2024_10083_MOESM1_ESM.pdf-368-PRPSAP1
Genes (31): YEATS4 POLR2L FBXL5 MAML1 PNO1 CHRAC1 PPM1L CCDC15 RRN3 PMS2 CD99L2 VAC14 NDST3 CAPN5 MRPL35 DUSP14 ISY1 RAB5B NDUFA13 ABCA1 LSM12 KCNS2 CDR2 RFXAP CEP70 B3GLCT ZER1 CC2D1B VPS25 ORMDL3 LANCL1

Column: 12864_2024_10083_MOESM1_ESM.pdf-369-CHST10
Genes (24): ARL6IP4 TMEM161B DIS3L2 PICK1 MAP2K4 UBE2Q2 RHPN1 ZDHHC17 UBA5 UBE2F MRPS7 KDM7A B9D1 KLHL25 CC2D2A CLEC16A RALGAPA2 RNF32 MORN4 RNF149 BORA PRIM2 SCYL3 LTV1

Column: 12864_2024_10083_MOESM1_ESM.pdf-370-SRBD1
Genes (31): AMPD2 ARHGEF6 UQCRQ GLIS2 MRPL10 TYK2 COG6 METTL9 TJAP1 ZIC1 PARP16 RNF111 RSRP1 KIF16B RAF1 PRCP UBE2D1 HMGXB3 ARB2A MIEF1 SPAG6 GPR162 NAPRT NDNF CCNT1 ASCC2 MAN2A2 NPC1 UBA6 COPS7A EMC6

Column: 12864_2024_10083_MOESM1_ESM.pdf-371-SH3RF1
Genes (30): CIPC TUT4 ARID4B ATG4B MPPED1 CDS2 ABI2 PABIR2 MRPS23 GCAT ASPNAT SLC12A9 TBCK GORASP1 CNN2 TGFBR1 TMEM47 PIGT CAMK2G TIPIN R3HDM2 ZNF639 METRN DUS3L FJX1 ZBTB18 ADAMTS3 DPY19L3 CEP164 UBE3C

Column: 12864_2024_10083_MOESM1_ESM.pdf-372-JTB
Genes (28): FAM117B NSMCE3 EIF2AK1 CSTF1 RARB LPCAT3 MRPL48 SOX13 TBC1D15 SMURF2 AAR2 CWF19L1 VPS51 KIFC3 CAPN10 FASTKD2 PIGV PLD1 EIF2B4 ATP6AP2 SEC62 INPP5E TMTC2 NT5C3B SPINT1 PIK3R4 DCTN5 MSL3

Column: 12864_2024_10083_MOESM1_ESM.pdf-373-PANK1
Genes (29): CBR1 WNT4 PPP3CA MRPS33 LRRC59 CHMP2B CLN8 ARL4A KIF13A GLT8D1 GMNN ATP6V1E1 IFT27 RASA2 THAP5 VEZT PPP1R15B SETDB2 TAF7 HERC4 SLC45A4 KCTD15 UTP11 PSEN2 SETD3 MICALL1 NKX3-2 TRARG1 PEX5

Column: 12864_2024_10083_MOESM1_ESM.pdf-374-HMGA2
Genes (28): PARD6G CHN1 GCOM1 ZNF451 CDK5RAP1 SPOP ZNF654 KPNA6 TRIOBP TOP3A SMIM15 PAK1IP1 NDUFB7 TMEM237 CPLANE2 TBC1D2B PPA2 USP33 INTS10 RPA3 CDC42EP4 MRPL13 FCRL4 MTIF2 MSL2 CCND2 DECR1 OSBPL11

Column: 12864_2024_10083_MOESM1_ESM.pdf-375-SENP1
Genes (26): MID1IP1 DAP PDK3 CENPQ TTC17 TMEM209 BMP7 GPHN CTSB KIF18A LRIG2 RPS6KA6 NFKBIB STX12 RIN2 SEC22A TXNDC17 MRPL37 LANCL2 SEMA5A PIGK PPIL4 PHACTR4 GTF3C2 WDR24 AKAP11

Column: 12864_2024_10083_MOESM1_ESM.pdf-376-WIPI2
Genes (30): SNRPD1 NGLY1 PCYT1A UBN1 FKBP8 MED29 RUFY1 KIF18B RBM34 ACOT9 GMPPB SELENOW RUNX1T1 TK1 SPICE1 DNAJB4 REXO5 HIKESHI SPATS2L CD99 LUZP1 SPOCK1 RAB12 COL8A2 RPF1 MIOS RAC3 LRBA TRAPPC9 HDHD3

Column: 12864_2024_10083_MOESM1_ESM.pdf-377-TET1
Genes (30): TAAR9 ACSL1 DMD ACADS FANCM TLNRD1 ANKRD52 HDAC10 IGF1R NHSL3 WIPI1 SGO1 PRDM16 ILDR2 RAB23 QSOX1 ESF1 SPCS1 TEAD3 ANKLE2 NKRF CLDND1 RPIA HIF1AN MIA2 IFT20 MTFR2 PSMD5 SLC25A4 STIM2

Column: 12864_2024_10083_MOESM1_ESM.pdf-378-NUDCD3
Genes (31): MRPL2 FCSK RHOT1 FN3KRP RPS5 EFNA5 MRPL24 GOPC GRK2 TF MAZ GALE GOLGA1 TASOR2 PLEKHA5 ATRNL1 SUCLA2 CENPI FEZ2 MTX2 TLE1 PISD VPS4B FUNDC1 ISYNA1 DISP3 BLOC1S3 NPHS2 ANKRD28 SUFU GALNT7

Column: 12864_2024_10083_MOESM1_ESM.pdf-379-DDRGK1
Genes (30): IGBP1 COL9A3 BET1L NBAS MED22 MAPK8 NXT2 SORT1 DHX57 PRKAR1B PIP4P2 LSM4 PRKCA NAA35 GTF2A2 ITGA3 FLT4 TSKU EBF3 THADA TOR1A RNF38 RLF VPS13D HCFC2 DTYMK IMP4 NR1H3 NSG1 BRD9

Column: 12864_2024_10083_MOESM1_ESM.pdf-380-BSDC1
Genes (29): FANCL MRPL17 EDRF1 ZC2HC1C STUB1 ITCH TDP1 SCFD2 CHFR AGO3 AP5Z1 ERBB2 RNF6 CDC40 KMT5B SMC6 TBP GSS OLFML2A CCDC25 WDR18 BRCA2 LRRFIP2 ALS2 PTP4A3 PLCD1 CAMTA1 TRIM24 RNF11

Column: 12864_2024_10083_MOESM1_ESM.pdf-381-PMM2
Genes (29): CCDC43 ETS2 BORCS7 GTF2B GPATCH4 CIC HBS1L LONP2 ZNF106 PDK1 NTMT1 CHMP2A WDR70 ANTXRL PLCE1 SKIC8 SCHIP1 GOSR2 TRAPPC10 STAT1 DPYD YIPF3 PIP5K1C AXIN1 GTF3C6 PDPR SAMD11 COQ7 SRC

Column: 12864_2024_10083_MOESM1_ESM.pdf-382-GNAQ
Genes (28): ZNF648 KIAA1671 RGMB FGFRL1 UTP25 GNPDA1 TMEM132E SLC6A15 SNX27 PPP1R8 ACAP3 UGGT2 TXNDC9 SLC45A1 E2F8 SETD6 MRPS9 ADGRD2 INTS6 FOXC2 MTA3 KLHL7 HEATR5A APOO ARL15 SCD TBCC TRAPPC2

Column: 12864_2024_10083_MOESM1_ESM.pdf-383-MRI1
Genes (29): DCPS TMEM168 MRPL22 CDC42SE1 TMX4 COPZ1 ANKRD10 NCK2 RNF220 WDR45B DDX20 PFKFB3 RTEL1 PHKA1 WDR20 DUSP6 EPHB6 EVI5L PLEKHB2 E2F7 SLC71A1 NSL1 CEP250 ASNS SESN1 MAD1L1 PSEN1 MXRA7 SDC3

Column: 12864_2024_10083_MOESM1_ESM.pdf-384-RIC1
Genes (30): KIAA0319L TXNRD1 MID1 ERI3 SELENOH PPP2R3A DCAF15 TDRD3 RNGTT TMEM132D HLCS DSCC1 NUFIP1 UBE3B ARID2 CHST6 UBASH3B PGPEP1 SNX2 ZFYVE16 TMEM222 PKNOX2 RBMX2 WT1 ARF3 PIP5K1A SLC29A4 N4BP2 DCUN1D5 SMARCD3

Column: 12864_2024_10083_MOESM1_ESM.pdf-385-GLDC
Genes (31): MMADHC TWF1 RUMY1 IGF2R CREB3 DNAJA3 ZFAND6 CHST3 RB1 RNF212B FNDC3B MED6 SNX9 GPAT4 SPDL1 IFT172 INO80 SLC1A2 TBC1D1 INTS14 TOPBP1 EVL DNTTIP1 GLOD4 INO80C SLC38A7 ARHGAP29 CTDSP1 YIPF6 PTPN1 SMC5

Column: 12864_2024_10083_MOESM1_ESM.pdf-386-PCASP1
Genes (29): GNG5 RANBP9 KRR1 TFIP11 TRNT1 NVL DPH7 NUFIP2 LTN1 NOL7 TARS3 RICTOR GSR TMEM70 KCTD12 SLC9A8 NDUFS8 HES5 YES1 B4GALT3 HOXD4 FBXO42 PPP2R5E E2F1 GNAT2 FEZ1 GBA2 SIGMAR1 FLCN

Column: 12864_2024_10083_MOESM1_ESM.pdf-387-SUPV3L1
Genes (29): CILK1 PNPLA3 CD2AP TCEA2 NOX4 ACBD3 BTBD3 LBH IFT52 CLDN12 RNF170 RASA3 USP20 DPP8 SLC66A2 CMIP ABCC1 QDPR LMO2 TBC1D10A TTF2 NUDT1 KLHL9 FAM76B DYNC1LI2 GATAD2B JOSD1 MCL1 NPTN

Column: 12864_2024_10083_MOESM1_ESM.pdf-388-INTS7
Genes (28): ASXL3 NEDD4 CACNA2D2 RNF216 DPY19L4 OGFOD1 CLVS2 KMT5C TRIM59 ETAA1 POLR1C NOL10 AGL WASHC5 ANKRD54 CCNDBP1 RAB35 BHMT NEDD9 NRBP1 WASHC4 PIK3R3 HDHD5 TBC1D22B ECD TUBGCP2 ACD TGS1

Column: 12864_2024_10083_MOESM1_ESM.pdf-389-FBN2
Genes (29): REEP2 GINS2 GOLT1B TOMM7 SIKE1 KLHDC10 AP2S1 XRCC6 ANKRD31 CCN2 FAT3 TBC1D24 SIPA1L1 ABCB8 RNF141 ATM PPTC7 SF3B5 ARIH2 PPIL2 DCPH1 WDR47 CCND1 CLPX NUTF2 ANKS1A ZFX BACH1 MGAT5

Column: 12864_2024_10083_MOESM1_ESM.pdf-390-PAPD7
Genes (29): GUCY1A2 IRS2 SRP9 LCMT2 NEDD8 VANGL1 HMCN1 NCOA2 PLEKHA1 HTRA2 AGO4 NDUFS7 CROCC ZPR1 SELENOM ZBTB2 KNOP1 NDE1 MICU2 CDK8 WBP2NL CYFIP2 AATF DDX49 SMUG1 KDSR CDKN1B SCAMP2 SCP2

Column: 12864_2024_10083_MOESM1_ESM.pdf-391-TMEM41B
Genes (30): RNF126 CCDC85A ST3GAL3 TPBG REXO1 KLHL15 ACTR10 COX7A2L SMG5 ITFG1 RIOK1 MALSU1 PPIP5K2 CMTR1 ATG9A NAA20 GMDS SLU7 ST3GAL6 CA2 FAM91A1 SVBP NENF DNAJB14 ESYT2 SCRN1 PARN GIT1 KMT2A NUAK1

Column: 12864_2024_10083_MOESM1_ESM.pdf-392-RAE1
Genes (30): MAPK11 PCDH1 SAPCD2 FIGN DHFR MIPEP LDB2 ACP1 GCNA CHIC2 GRAMD4 STRN SACK1D NOP16 FHIP2A BRF1 CTNND2 USP38 GTF2I CBLL1 USP37 ABL2 ARFGAP3 MIER1 NOS1AP FREM2 HIBCH NIBAN2 HEYL C2CD2

Column: 12864_2024_10083_MOESM1_ESM.pdf-393-TNS1
Genes (30): GALNT2 PAX1 TNNT2 SMOC1 CASTOR2 POLR2H FZD3 UCHL1 BTBD1 ARFIP2 SOAT1 BCAP31 SALL3 WDR48 NAA16 CETN1 PNPT1 QPCT LOXL1 ABCD3 RPAP1 RRAGC OST4 SKA3 VTA1 ZFP64 CHMP5 EMSY TAF5L NEBL

Column: 12864_2024_10083_MOESM1_ESM.pdf-394-PPIE
Genes (28): ZMYM3 HOXB8 FRG1 CHURC1 UNG ETV5 HMBS FRZB ABI1 SIN3B ZBTB33 AHCYL2 NAA30 AMFR RSPRY1 ATAD1 IDI1 RNF123 THUMPD1 THSD4 PTPRU RUNDC1 ENY2 NUDT3 IRS4 TBCB INTS11 SNRNP27

Column: 12864_2024_10083_MOESM1_ESM.pdf-395-MINOS1
Genes (28): SCYL2 TBX3 NDUFS3 TRAF7 STAT5B DHCR24 UFL1 GMPPA MRPL19 ANAPC7 DIAPH2 TPCN1 FAM168A LUC7L DACH2 VASN DROSHA LARP7 MAT2A LRRC8A IRF2BP2 CHP1 MED17 FNTB GRAMD1B GRPEL1 TTC4 FLRT2

Column: 12864_2024_10083_MOESM1_ESM.pdf-396-KBTBD2
Genes (29): TPST1 TBXT STK35 SNX14 KDR PTTG1 TBCA ENC1 ASH2L FAM193A NANS ULK2 LPIN2 MRPL38 NME3 RSL24D1 PNPLA7 CPZ NIP7 INO80D CECR2 SIRT2 SLC9A1 ITGA8 SLC25A1 PHC1 RRAS2 BAG3 GJA5

Column: 12864_2024_10083_MOESM1_ESM.pdf-397-CERK
Genes (31): TIMMDC1 PIM1 TIMELESS GFPT2 RIC8A DCTN3 APBA2 LRP11 LEMD3 EMC2 DMXL1 FPGS CHCHD7 TET2 IGFBP4 PRMT3 TUBG1 RSBN1L SIX4 RBM6 MFSD1 POMGNT1 CAAP1 SMAD3 SHROOM3 APOA1 OCIAD1 PRKAG2 SLC35C1 MRPL45 MED16

Column: 12864_2024_10083_MOESM1_ESM.pdf-398-SMOC2
Genes (28): CERS5 PAPPA CSNK1G1 SEMA3A RNF41 SIRT1 DENND5A AP1AR NOL8 GOLM1 MCFD2 FOCAD METTL14 PCSK5 RCBTB1 ADCY9 EIF2B3 TOMM40L UBE2V2 RRBP1 RBM7 DNAJA4 ITPR2 MFSD11 AMBRA1 ST3GAL2 SENP5 CDK9

Column: 12864_2024_10083_MOESM1_ESM.pdf-399-PTBP2
Genes (30): DENND1A UBR3 PRPF4 MON2 TFAP4 DRG1 MCOLN1 HOXA2 ZMPSTE24 EXOSC9 NAB1 CIRSR LRP4 SLC39A14 RNF44 PDXK WDR55 FAM110B THOC3 DDX41 PTDSS1 RMND5A PSAT1 BUD31 RASAL2 TMEM87A PRRC1 DDX51 TXLNG TNFSF10

Column: 12864_2024_10083_MOESM1_ESM.pdf-400-SRP54
Genes (30): SRP19 CLK1 VPS11 YPEL1 SHANK3 CEBPG SIK1 SELENOT GTSE1 SEC31B NHERF2 INTS6L MAP2K5 CTNNAL1 RNF8 DGCR6L HEY1 KIAA0232 INPP5A GPN1 NDUFV2 DBF4 TRUB2 EXT1 CENPX MRPL23 YOD1 PSMG1 MLX PSMG3

Column: 12864_2024_10083_MOESM1_ESM.pdf-401-USP12-like
Genes (30): TMF1 NCOA5 B4GALT5 PLEKHO1 INPP4A ORC4 ICMT MMP17 TRAK1 CUX2 LNPEP FRS3 ATP6V0A2 ZFAND3 MTMR10 ABHD2 SLMAP ILKAP CDC73 PCDH18 SUGP1 MKKS SLCO5A1 TMEM165 TERF1 CAVIN4 DISP1 GEMIN4 GFOD2 PPWD1

Column: 12864_2024_10083_MOESM1_ESM.pdf-402-CDCA2
Genes (30): SGCD TNIP1 NTN1 GNG2 URB1 MCTS1 SMARCA1 GINS3 SHF CDKN1C TM9SF4 PDZD11 SHROOM4 FANCC AGFG1 EIF2B5 RFTN2 SLC6A6 SPPL3 HSPA12A SUV39H2 LEMD2 CRY2 PUS7 OAT NDUFA8 CNOT2 PRKAB1 FIP1L1 COL9A2

Column: 12864_2024_10083_MOESM1_ESM.pdf-403-MYCL
Genes (29): REEP3 BLTP1 MBOAT2 INTS4 PAQR3 BRI3BP GJC2 SIK2 RNF214 SULF1 PRELP ARSI RBM14 HMMR RASSF3 ZBTB39 FBXO31 CHL1 PTPN14 DDIT4 TMEM131L RNF19A GPR27 RRAGA FNDC3A NKX6-1 UCK1 MCU CLSTN3

Column: 12864_2024_10083_MOESM1_ESM.pdf-404-CHM
Genes (30): PIN1 AFF1 AP4E1 MLST8 SVEP1 TNFRSF19 EVI5 MTSS2 RRP36 DET1 LRP6 EIF4ENIF1 NDUFS5 VPS29 MAP1A NOC3L ZNF652 RAB43 TARS2 AREL1 HDGFL3 ZNF593 CCNC RHBDL3 RBM15B ASB1 HIVEP1 SLC44A5 LRRC47 ATP6V0A1

Column: 12864_2024_10083_MOESM1_ESM.pdf-405-MRPS17
Genes (31): OCRL CBX6 DEGS1 SF3B6 TOMM6 MYO9B AK6 POLR1E REEP1 PPIH SACM1L IPO11 MAN1A2 ZCCHC2 POGLUT2 TMEM123 SECISBP2 VPS26A ATP5MF NAPG NDUFB10 BPGM MRPS5 NPTXR ELAC2 FDPS RNF26 TTLL5 CEBPZ ABHD12 DHRS7

Column: 12864_2024_10083_MOESM1_ESM.pdf-406-BIRC2
Genes (29): AAMP BMP2K SFT2D1 AIMP2 WDR76 MYO9A FLVCR1 SUN2 SERTAD4 DAP3 PMPCB CARMIL1 TSPAN7 CACFD1 SLC5A6 HSD17B4 LSS DGKZ PER2 SMTNL2 AGAP3 UFM1 GTF2E1 RER1 PDE4DIP MED15 WWC2 CLSPN FBXO7

Column: 12864_2024_10083_MOESM1_ESM.pdf-407-KLHL12
Genes (30): LIMD1 PHLDB1 RFC2 EXOC2 TANC1 NAE1 MAP3K3 SLC27A4 SETBP1 SAMD4B ZZZ3 MTMR1 DENND6A PPP2R2D MAP4K5 ZNF740 ETV4 SMG6 PLA2G15 PGM2L1 CLIP1 ZC3H14 MAP3K1 SLC37A4 SMARCD2 SEMA4B PXN PDGFRB KLF12 IBTK

Column: 12864_2024_10083_MOESM1_ESM.pdf-408-CFAP20
Genes (30): ARHGEF7 TUT1 SBDS FNDC1 GLI1 WWC1 FDFT1 SEC23IP KIF7 LRP12 MAPKAPK5 NUP54 UBXN4 NOX5 PTPN12 LRCH2 PPP2R5C CSNK1G2 SH3PXD2B MRPL9 ATG16L1 DUS1L RIMKLB FAAP100 CCNK NECTIN3 MMGT1 KIF3B KAT6B NKD1

Column: 12864_2024_10083_MOESM1_ESM.pdf-409-FCF1
Genes (29): NDUFB8 INPP5K CTNNBIP1 SYNE3 ATP5F1E UNC5C TYRO3 KIAA0753 PIEZO1 TSC22D2 FHOD3 MRTFB RNF130 RMDN3 GNE TWIST1 PHAX TMEM59 SLC44A1 CEP350 BAK1 EXOC4 ERCC3 DENR MPHOSPH6 DHX8 ABCC3 CCDC71 TGOLN2

Column: 12864_2024_10083_MOESM1_ESM.pdf-410-FKBP15
Genes (29): CYYR1 PDCL3 TRAPPC8 BEAN1 ZWILCH ENOPH1 GABPB1 CNIH1 LTO1 GFRA4 MAP3K4 SHISA5 DDR2 ACKR3 MRPS15 IPO13 RTKN UBR1 COPS5 EXT2 DNMBP ZBTB1 KLHL2 NOB1 USP8 PLEKHA8 USP15 CHKA PKNOX1

Column: 12864_2024_10083_MOESM1_ESM.pdf-411-GON4L
Genes (31): DBI PROSER1 HIC1 RAP2B WDR4 EIF4E2 MRPS34 ANKRD46 REPS1 SZT2 TMA7 JUND LY6E HELZ ZMYND11 TUBGCP3 SLC19A1 ASF1A RARA MRPL51 HMGXB4 EIF2A IDH3A P3H1 PAN2 SOS1 MAK16 UTP6 PLAA SIPA1L2 ATAD2B

Column: 12864_2024_10083_MOESM1_ESM.pdf-412-STRIP1
Genes (28): SMCHD1 TNKS HEATR3 RABGAP1L HDAC3 IQGAP2 NR2C2 HDAC4 CDH4 CRKL PXMP4 GAPVD1 ZBTB5 ERP44 PDLIM7 DDX47 DAD1 ZBTB46 CLDN1 MAN2A1 WDFY1 NFASC EPS15L1 PTTG1IP HTATSF1 WASHC2C PEAK1 FAM149B1

Column: 12864_2024_10083_MOESM1_ESM.pdf-413-BRPF3
Genes (31): USP42 UBFD1 AHNAK2 MDFIC ATXN3 FAM32A ZW10 UBE2R2 FANCD2 CAMKK2 DDX10 XRN1 EIF2D LTBP2 FADD CDK17 LEF1 UBR2 KNSTRN SCAF4 WDTC1 ID1 SMAD1 USP48 NEDD4L NHLRC2 USP36 NRAS RCAN2 METAP1 PDLIM5

Column: 12864_2024_10083_MOESM1_ESM.pdf-414-PFKL
Genes (30): RPTOR PITX2 AMOTL2 CENPT LAPTM4A TSHZ1 PHKB WBP4 CTSD EMILIN2 NPR2 LDHA TMEM184C PIAS2 CACYBP NAMPT SMPD3 TMCC1 ERC1 AP3B1 DAB2IP ARMC6 SPRED2 IFT122 GNA11 NADK2 SKIC2 HOXA5 SDE2 PDIA5

Column: 12864_2024_10083_MOESM1_ESM.pdf-415-SSBP2
Genes (29): TSNAX MACROD2 ESD ZNF384 RAB3GAP2 ATXN7L3 AUP1 CCNL1 PRKDC DLG3 ITGA4 APPBP2 NPEPL1 WDR44 PHACTR2 TPP1 IL17RD SREBF1 TRPM7 KHDRBS3 RALGAPA1 SURF4 DNA2 TMEM169 BACH2 RPRD1A ZDHHC7 MANF POLE2

Column: 12864_2024_10083_MOESM1_ESM.pdf-416-YTHDF3
Genes (28): PPM1A CNOT11 ALDH3A2 GGA3 ERCC6L GTF2H3 RIPOR1 RAB8A ETV3 VPS37B EIF2AK4 SCML2 MECOM MARK2 BIN3 MRPL44 TSPAN4 HSPA14 PDHA1 CGGBP1 FYN PSMD9 TIMM44 RNF217 ACTR8 MBD5 POMT2 PIKFYVE

Column: 12864_2024_10083_MOESM1_ESM.pdf-417-RBPMS
Genes (31): SMARCAD1 TACC2 GLCE SPC25 TXNL1 MPP1 CNTRL MACO1 VEZF1 DTNA ZDHHC9 MED14 DPM1 ATP5MJ NSF SEC11A PNRC1 TMEM65 GPS1 FAF2 NCOA3 CDK13 ARG2 ROCK2 ATAD2 PTGR1 ARFGAP2 TMEM132C PALM2AKAP2 GOLGB1 ARHGAP42

Column: 12864_2024_10083_MOESM1_ESM.pdf-418-ARPC3
Genes (30): UFD1 PAN3 ADAMTS1 CFAP210 PHB1 ZFYVE19 ATOSA SURF6 CHEK1 NEK4 SOS2 SLF2 ARL1 COMMD6 ST6GAL2 KHDC4 UBXN7 ANAPC4 UBA3 RABGAP1 ELOC MAML2 UNC45A ZCCHC8 TSG101 COMMD5 PAWR ODF2 LIN52 IDH3B

Column: 12864_2024_10083_MOESM1_ESM.pdf-419-BLM
Genes (30): DMAP1 CPT1A MRPL20 P4HA1 TBC1D9 TIPRL TCF25 ZFP36L2 NAXD ZDHHC6 PALM ANKRD44 PCID2 E2F4 WASL ACAT2 OPHN1 QTRT2 LSG1 CNPY2 MELK LGMN SCOC PPID FADS1 TIAM1 IPO8 COMMD2 CHCHD5 RYK

Column: 12864_2024_10083_MOESM1_ESM.pdf-420-CWC22
Genes (31): PHLPP2 CCDC6 LIN7C PRKG1 CRY1 TRAIP SLX4 CENPH ASAP1 KLHL36 SESN3 TOP3B PARD3 JMJD4 WDHD1 JUN MAPK14 RTF2 NISCH TBC1D5 RFC3 VRK1 SUZ12 SPOCK3 AGPAT3 ATRIP ZCCHC14 CFDP1 KLHL21 COTL1 DLG5

Column: 12864_2024_10083_MOESM1_ESM.pdf-421-EXOC5
Genes (30): GGH MIS18BP1 PITRM1 ARL5B SMTN POLR3B CKAP2L MEF2A PYGL UBL5 YTHDF2 OGFR NOL11 MTO1 MAP2K2 RAMAC UTP15 OSBPL9 PPP6R3 CTNNA2 RBM4B JCAD UGP2 TUBB2A TPD52 LRPAP1 ARHGEF10L SMG8 SLC25A13 ALDH18A1

Column: 12864_2024_10083_MOESM1_ESM.pdf-422-RAD50
Genes (27): SDC2 DAAM2 PBK ZEB2 CBL NET1 MRPL28 VPS36 HPF1 VAV2 HDAC8 PARL CYRIB ATP5IF1 CTSC RAI1 DLAT C2CD5 PPAT MSANTD3 CARS1 ATP5MK SH3BP4 COG4 PIGS FOXN3 CCNJ

Column: 12864_2024_10083_MOESM1_ESM.pdf-423-BYSL
Genes (29): ZNF518B FRYL RAB30 CAMSAP1 SEMA6A MYDGF EDEM3 USP54 GPR107 CXXC5 MYL12A PARK7 FAM234A WSB2 CTSV TCEA1 JAG1 SLC7A3 MPI RNF14 CA9 GSE1 RAPH1 VGLL4 SLC35E3 OAZ2 TUBGCP4 DENND2A NDUFB5

Column: 12864_2024_10083_MOESM1_ESM.pdf-424-USP4
Genes (29): BCL2L1 ZNF516 NDUFB4 CAPN11 MOB4 TAF5 NGFR APOOL PMPCA NELFCD MDM2 SKAP2 XBP1 PRSS23 DAAM1 MTMR3 SLC30A5 CKS1B NUP37 ENPP2 WDR90 IDE RAD51 FNIP2 ANAPC2 DCAF10 SEMA3C BIVM TSC1

Column: 12864_2024_10083_MOESM1_ESM.pdf-425-ADSL
Genes (29): CEMIP2 ETFDH WDR81 CTNNBL1 PLIN4 ATP6V0D1 ACO1 AP3S1 CIP2A SLC25A11 PSMF1 DESI1 FUNDC2 KDM2A TMEM214 ZRANB1 HRAS BIRC5 RBM18 NEDD1 SASS6 CHMP6 NDUFA9 SRM CTSA PLVAP COPS7B DR1 RTKN2

Column: 12864_2024_10083_MOESM1_ESM.pdf-426-BAZ1A
Genes (30): MAP2K1 FARP2 FBXO9 EPC1 MINDY1 FOXP2 SNED1 TTC3 MPHOSPH10 PTPN13 CROT MRTO4 RAB5C MGAT4B ENOX2 NFS1 NSUN2 CEP295 SNAP23 UTP4 TSLIG3A CRNKL1 DLC1 CDCA3 GNAS YIPF5 CHSY1 RPF2 RAB5A NAV2

Column: 12864_2024_10083_MOESM1_ESM.pdf-427-RHOT2
Genes (29): ZEB1 ZNF512B UQCRB DIS3 DYNLRB1 TAF1D ANAPC16 UTP18 KANK4 MBNL3 MYCN LARP4B ST8SIA2 RBSN PICALM SH3GLB1 STX16 DENND4A MAP4K3 PLEKHJ1 BCL9L PRIM1 MAP6 PEPD CCDC12 NDST2 UQCR10 USF1 CSTF3

Column: 12864_2024_10083_MOESM1_ESM.pdf-428-MARK1
Genes (29): PRDM11 UCHL3 IQSEC1 CWC15 TIMM50 BTAF1 MYL4 TMEM115 PAIP1 EPB41L2 PAX3 RFC5 SPAST AKR1A1 PLEKHM2 PPRC1 RC3H2 SNX17 GCLM STK26 GARNL3 ADPGK LAP3 RAP2A AIMP1 WBP1 ARHGAP18 AFF4 CCDC124

Column: 12864_2024_10083_MOESM1_ESM.pdf-429-DIP2A
Genes (30): WNK2 DCAF1 STAM BLTP2 SLC31A1 SLC39A10 MORC2 FAM174B RASSF8 HGS RAPGEF2 EPS15 SMAP2 NFRKB ZNF598 NEMF TGFBI TAF3 DICER1 TTC27 SOX10 MICAL3 CNOT8 YY2 RNASEH2B DPAGT1 UBE2H SGF29 ANO5 LZIC

Column: 12864_2024_10083_MOESM1_ESM.pdf-430-LEO1
Genes (29): TBC1D12 BLTP3A PLXNC1 BCOR CAPN15 SCAMP4 FBXO3 CELSR3 HAPLN1 MMS19 CD151 TUBB6 PLEKHG1 ESYT1 CLCN3 DNAJC11 FREM1 PTDSS2 ZNF292 SRPK2 STAG1 WDR11 KIAA1217 TOR1AIP1 CUL2 FBF1 HDAC7 RNF151 DHX33

Column: 12864_2024_10083_MOESM1_ESM.pdf-431-PACS1
Genes (30): SUN1 SUPT20H CPSF3 ASXL1 BCL7A GMFB OPA1 MFAP1 GLE1 RAB2A CAMSAP2 USP16 RAVER2 FOXO4 EIF2B2 DENND5B PPP3CB FARSA MCM10 CELSR1 ZC4H2 SDHC RBMS3 RBM12B PCMT1 RELN ADNP2 GNAI1 BRWD3 KDM4B

Column: 12864_2024_10083_MOESM1_ESM.pdf-432-PI4KB
Genes (30): DACT1 MPLKIP ACAA2 ZNF318 MARF1 TMEM248 DCAF12 IARS2 KIF5C SUGT1 LRIG3 XYLT1 KANSL3 PTCD3 ALCAM CPSF2 TMOD3 RGMA AHCYL1 WDR91 EXO1 ANKRD50 SCCPDH PHF21A GNA13 CHMP4B EFR3A RNF166 TMEM259 ATR

Column: 12864_2024_10083_MOESM1_ESM.pdf-433-NT5C2
Genes (28): UTP3 PTPRK SLC38A6 POLR1A LYAR COX7A2 TYMS APBB2 OSBPL8 SUDS3 KANSL2 ZNF280D GEN1 KIF20B WDR12 WAC SORBS1 MAGI1 NDUFB1 ZBED4 TWSG1 CUL5 KAT14 GPC2 ADAM9 ATP5ME EMILIN1 FLOT2

Column: 12864_2024_10083_MOESM1_ESM.pdf-434-QSOX2
Genes (28): RAB21 DHRS11 PRPF38B DCTD KANK1 TBCD MYO5A MEMO1 SPG11 DBR1 BTRC PHF20L1 SLC2A1 EPHB1 CXCL12 SMAP1 GFM1 SKA2 MPZL1 STK38 SLC30A4 TMED8 CYRIA MED13L MTMR4 DGKE PITPNA FOXJ2

Column: 12864_2024_10083_MOESM1_ESM.pdf-435-SLC1A4
Genes (29): GPSM2 CD63 SAV1 HERPUD2 SNX12 NFATC3 SEPHS1 RCC1 ELOVL5 CPSF4 EPB41L1 RAB11FIP3 DPYSL4 CIT DNTTIP2 STOX2 CLPTM1L RAP1B WWP2 TXNDC12 SAMD4A KANSL1 NABP1 NARF STK40 HTT HAT1 SUCO PPP2R5A

Column: 12864_2024_10083_MOESM1_ESM.pdf-436-NOP14
Genes (29): STRBP ZDHHC20 COLEC12 CYP27C1 RAPGEF1 DECR2 KIAA2013 NCAPG CSK KDM2B TSPAN6 NUP62 DEDD KIFAP3 CASP6 PDPK1 IP6K1 TBC1D9B CYP51A1 TANC2 TAB3 NCAPH2 SKIC3 INSR HOXB6 PWP1 CAT SLC12A2 KIF21A

Column: 12864_2024_10083_MOESM1_ESM.pdf-437-TNS2
Genes (28): CYB5R3 SGPL1 GAR1 GREB1 ANKRD13A NLK PPP4R3A SRF NSFL1C BOD1 TNIK ATL2 TRIM3 FAR1 NOVA1 SNRPD2 NCOA6 BMI1 BEND3 ADK USP47 GNS EHBP1 AGAP1 MRE11 ATP13A1 MTOR ACVR1

Column: 12864_2024_10083_MOESM1_ESM.pdf-438-SPPL2B
Genes (29): SUPT7L KIF3A ZFC3H1 TULP4 PRPSAP2 TIMM8A CPNE1 BRIX1 ZC3H18 DPP9 LCOR HOXB1 KDM4A UBN2 CCNT2 FZD4 SP1 ADAR OXSR1 ATF7IP NDUFB9 ANTXR2 HADH MTFR1 FARSB CMPK1 CST3 CEP170B ADI1

Column: 12864_2024_10083_MOESM1_ESM.pdf-439-SKP2
Genes (27): HECA PXYLP1 ABR KLHDC4 RECK NCS1 BTBD7 ADAMTS9 RBM15 SZRD1 HSF2 BRD1 ZFYVE9 MIDN LIN28A G2E3 LMAN2 MRTFA DNAJC13 GOLGA2 COL14A1 XXYLT1 COPS2 DCAF7 ACER3 ABHD17A TMEM132A

Column: 12864_2024_10083_MOESM1_ESM.pdf-440-FBXW5
Genes (30): LDB1 BABAM1 LRWD1 POLR2E HOXB5 GET3 CLUH LPCAT1 RCHY1 TET3 POLRMT SEH1L CDC23 ACADL LSM11 PDE5A AKT1 ATP5MG TMEM164 FBN1 HOXB7 USP44 COPS3 HIC2 CCDC80 CSTF2 MGRN1 TSSC4 ZSWIM5 KNTC1

Column: 12864_2024_10083_MOESM1_ESM.pdf-441-SLC22A5
Genes (31): EXOG PCGF3 COL6A3 FOXM1 DHRS3 SNRNP40 FAM171A1 FAM193B RAPGEF6 COL8A1 KCTD20 POLR2C RBM17 DIXDC1 UPF3B SLC35B1 CHAF1A FZD2 CDCA4 DRG2 SNRPG ATP6V1G1 MN1 NUP58 TPP2 SELENOF PITPNC1 HUNK HIPK2 SEC61B EIF4EBP2

Column: 12864_2024_10083_MOESM1_ESM.pdf-442-CERS2
Genes (29): RNF4 TMEM200A GAS1 ARHGDIB HEG1 SLC16A6 HOMER3 CHST14 METRNL ATF1 SEC23A PARD3B DSP BMPR1A MTMR8 AHCTF1 RPA2 STXBP4 PDCL FAF1 AP3M2 PLK4 COX7B FBXO22 NELFB RND3 RAB18 RSRC2 ARL5A

Column: 12864_2024_10083_MOESM1_ESM.pdf-443-PPP3R1
Genes (28): SACS SNU13 ZNF532 PUS1 ZC3H6 TMTC4 HK2 TMEM201 RO60 HMGCR ECT2 EXOSC10 RAD54L2 ARHGAP11A ERGIC2 CCDC85C RESF1 VPS4A TASOR CELSR2 OLFM1 URI1 NEFL TLE3 NAPA ARPC4 MIA3 TNFAIP1

Column: 12864_2024_10083_MOESM1_ESM.pdf-444-EXOC7
Genes (31): POLE ANGEL1 CISD1 HMG20A CDT1 XPO4 GSN RIC8B CD276 NUSAP1 SDHA UHRF2 LGR4 AURKA MAD2L1 ZC3H7A NCLN SRP68 SLC20A1 CHMP7 VASH2 SDK2 SLC4A7 PGAM5 CERCAM FZR1 DES OAF RETREG2 USP19 SHC1

Column: 12864_2024_10083_MOESM1_ESM.pdf-445-SKI
Genes (28): FASTK SH3KBP1 IQCE VPS72 NPLOC4 MYL9 COPS8 CCM2 UBE3A GNPAT NIFK ARHGEF11 SLC25A39 NARS1 POLDIP2 GMPS PRDX4 TNC STRADA DNAJC9 SMARCC2 ACSL3 MAP3K7 EGLN1 KRAS PTP4A2 RCAN3 NEK1

Column: 12864_2024_10083_MOESM1_ESM.pdf-446-COL12A1
Genes (28): CHTF18 UMPS SMNDC1 RCL1 DDX54 PTGR3 WDR26 MYO1B ATP13A2 TOMM5 WASF2 LAS1L VIRMA NUF2 ZCCHC24 ARHGEF12 PAG1 RFC4 MAP1LC3B ADGRL3 ECE1 ITGB5 ISCU DYNC1LI1 FKBP10 DNAJC3 SULF2 TERF2

Column: 12864_2024_10083_MOESM1_ESM.pdf-447-SOX11
Genes (30): TJP2 RALGDS KLHL11 PCBP4 THOC1 ANXA5 HMGA1 PREX1 TLK2 BRD8 PELI1 CTBP2 GLYR1 PDE7A PUM3 FBLN1 MTHFD1L CELF1 RAD23A TAF6 PLXNB1 NUP88 RRP9 DAB1 LPAR1 PRCC MDC1 MACROH2A1 MPDZ DENND2B

Column: 12864_2024_10083_MOESM1_ESM.pdf-448-SPATA13
Genes (31): TBC1D14 TMEM33 SCUBE2 CHAF1B SLC39A9 TICRR PKN2 ABCF3 UBE2C KPNA1 MED13 SALL1 BOD1L1 RSF1 RASA1 PFDN5 HOXD3 ZFP36L1 MRPL12 DDX24 GNA12 AIDA CD81 AFG3L2 MCMBP UHMK1 CLNS1A PHF14 CCNG1 BCL2L13 ADAM17

Column: 12864_2024_10083_MOESM1_ESM.pdf-449-MPC1
Genes (29): GNL2 HYCC1 ARFGEF1 PDS5A TXLNA INTS8 ELK3 EEA1 PCNX1 DESI2 NOP53 PSMD14 TMX3 MRPL3 ABCC5 R3HCC1 ATP2C1 POMP MAEA UCHL5 UACA DUSP22 COPS4 AGPS HEXIM1 ROCK1 GLS KRT18 MTMR9

Column: 12864_2024_10083_MOESM1_ESM.pdf-450-SCUBE3
Genes (31): SLC35F1 RAB3GAP1 DNPEP HSPA2 SEL1L MXRA5 PPP1R9B SETX PPP1R12A TRABD PPP2CB MEX3A GPX4 ALMS1 ANXA2 GIGYF2 DERL1 SHROOM2 PYCR1 RFX7 NELFA GCSH MLXIP ZBTB10 VEGFD CABIN1 SNRPF ACTR3 HCCS RPS6KB1 TBC1D13

Column: 12864_2024_10083_MOESM1_ESM.pdf-451-GTF3C1
Genes (30): FBXO45 TLK1 CACTIN PRPF3 SEC22B HOOK3 HERC1 CTR9 SNW1 GPX1 ZNF638 PROS1 ILK RAP1GDS1 DACT2 IDH1 NOC4L PDHB ROBO1 CDH3 MKLN1 AMMECR1 KAT2A NDST1 MFGE8 MTREX MLLT10 OTUD4 SF3A2 SERPINE2

Column: 12864_2024_10083_MOESM1_ESM.pdf-452-ATXN1L
Genes (30): MBNL1 SCD5 XRCC5 ATP8B2 DNAJB11 PAXBP1 SEMA3F CSNK1E HOXA7 POLD3 YARS1 ETFA KLC1 TGFB3 COX7C TES ANKRD13C EDC3 KCTD10 WDR82 ZFAND5 GPCPD1 NMT1 BCR TIMM23B EIF6 RABEP1 CRTC1 KCTD3 LCLAT1

Column: 12864_2024_10083_MOESM1_ESM.pdf-453-MSL1
Genes (29): RUFY3 THUMPD3 RBBP5 MLEC THBS1 GUSB TOM1L2 SNX1 INTS2 GLRX5 PSMB3 B3GNT5 CLTA SNX4 TAB2 PELI2 CD47 HSDL2 RLIM GOLPH3 THOC7 NUP133 GTF2H5 LAMP2 RDH10 GGA1 ASH1L NHERF1 NXF1

Column: 12864_2024_10083_MOESM1_ESM.pdf-454-MBTPS1
Genes (30): WDR75 WDR36 NRP1 DPYSL3 NCAPD3 HOXA4 VPS8 UTP14A TLE5 SELENON CDK5RAP2 USP34 UGGT1 EPB41L3 GNPTAB BMPR2 CUL1 ELF2 LRCH3 HACD3 SEC24A AHSA1 EXOSC2 NDUFAF1 DHX29 DAPK3 KDM6A ATP5F1D LSP1 CTDSPL2

Column: 12864_2024_10083_MOESM1_ESM.pdf-455-RALA
Genes (31): CYB5B MTF2 PSME4 SUCLG2 BCAT1 MAPKAPK2 RBM8A UBE2E3 CRLF3 FGD3 LYPLA1 IER5L PHTF1 REV3L FAT4 NAA40 GPD2 VPS16 MAGT1 ATAD3A COQ8A PPP1R7 ATP5PF PTPRA C1GALT1 HSPBP1 PLIN2 RALGPS2 R3HDM1 SAMM50 SP3

Column: 12864_2024_10083_MOESM1_ESM.pdf-456-HOXA3
Genes (31): TCTN3 TP53INP1 DNAJC10 PAF1 CDC50A TFDP1 CLTB PHF3 PKP4 IL6ST SEC23B TRIL NDC80 RAB8B PIK3IP1 WWC3 KRT19 SEC16A EPHB3 POR TARDBP PIK3C2A ATP1B1 GTPBP4 POLDIP3 RHOU TFAM REST PLPP3 KERA CHD9

Column: 12864_2024_10083_MOESM1_ESM.pdf-457-XPNPEP1
Genes (30): LTA4H TAF2 POFUT1 AAK1 PHETA2 PSME3IP1 MFAP3 BAZ2A PPP2CA STAT3 MCRIP1 MTCH2 TVP23B TIMM17A ARNT2 MAP2 SEM1 COX6A1 CASP3 EIF1B ATP11B CDKN2AIP PCIF1 MTPAP PAPSS1 VPS33B RCOR3 ELAVL4 USP51 ERBIN

Column: 12864_2024_10083_MOESM1_ESM.pdf-458-MAP7D3
Genes (31): MAU2 DCTN2 RTN3 FAM219A PTPN11 SLC25A36 RAB39B ZNF821 ARPC1A FBRSL1 IGDCC4 CRK SUCLG1 SUSD6 FMNL2 CDH5 GOT1 OLFML3 LMO4 NEURL1 HSBP1 GRSF1 GREB1L FBXW11 MRPS26 NDC1 CDC45 CYP1B1 TFRC SDK1 ATP13A3

Column: 12864_2024_10083_MOESM1_ESM.pdf-459-RALGAPB
Genes (29): SYNRG CDC42EP1 LOXL2 TSR1 WAPL NPR3 SMG7 BACE1 HACD2 CDC42BPA NSA2 CTCF MAGOH PSMA6 DBNL FH ARFGAP1 LMAN2L ATP6V1B2 ELP1 CDK14 FAM171B GXYLT1 JARID2 NUCB2 PTPA RC3H1 TOMM70 RNF145

Column: 12864_2024_10083_MOESM1_ESM.pdf-460-MVB12B
Genes (31): CDK2 DGUOK NIN OXCT1 ARL6IP1 PWP2 DLG1 LIG3 BMF DDX18 PDS5B RNF13 EBNA1BP2 LEPROT ACTR6 HK1 DNAJB6 AP1S2 TSLIG3B RNH1 GET4 SSR2 COPG2 PRDX3 RBM19 SCAF8 JADE3 IFRD1 ARL3 BOC AP1B1
